Source: Rummagene, which extracts columns of genes from supplementary tables. Genes are given as human symbols even where the study used another organism, and not in the table's order.

Genes (12): CCL21, CD52, CD72, CH25H, COL4A1, CXCL14, CXCR6, ESM1, GREM1, LY6E, SLPI, TGFBI
Column: jcav05p0633.nxml--Gene_Symbol
Caption: associated with tumor microenvironment (e.g., stroma, endothelial cells, and pericytes of mouse origin) in ML**2**  Top differentially-regulated genes in MV165 and ML20 in response to short-term (ST) and long-term (LT) bevacizumab treatment using mouse arraysACTG2SLPIEGR1BCKDKANKRD1MGPSPP1B2MLOXF2RCOL4A2LGMNCTGF

Genes (13): ACTG2, ANKRD1, B2M, BCKDK, CCN2, COL4A2, EGR1, F2R, LGMN, LOX, MGP, SLPI, SPP1
Column: jcav05p0633.nxml--Gene_Symbol_1

Paper: PMC4142325
